Paper: PMC10762154
Gene lists read by software from the paper's tables and supplementary files (Rummagene). Names were converted to human gene symbols, whatever the organism studied; row order is not kept.

Column: 41467_2023_44540_MOESM12_ESM.xlsx-Fig_2b-Densitometry_of_western_blot_normalized_to_Actin_control_normalized_to_Mb1Cre_0_mM
Caption: Source Data
Genes (5): GAPDH, HK1, HK2, LDHA, LDHB

Column: 41467_2023_44540_MOESM12_ESM.xlsx-Sup_Fig_7a-Densitometry_of_western_blot_normalized_to_Actin_control_normalized_to_day_0
Caption: Source Data
Genes (5): ALDOB, HK2, LDHA, PDHA1, PKM
